Paper: PMC11007007
Source: Rummagene, which extracts columns of genes from supplementary tables. Genes are given as human symbols even where the study used another organism, and not in the table's order.

Column: CAS-115-1261-s001.csv--Unnamed_4
Genes (1612): AAMP, AAR2, ABCF1, ABCF2, ABHD16A, ABHD8, ABLIM3, ACAD10, ACBD3, ACBD4, ACBD6, ACOT1, ACSS2, ACTR5, ACY3, ADAM10, ADAM19, ADAMTS7, ADH5, ADIRF, AFF1, AFG2A, AGBL5, AGO4, AGRN, AHNAK, AIRIM, AKAP8, AKIRIN1, AKNAD1, AKT2, ALDH18A1, ALDH1A1, ALDH1L1, ALDH4A1, ALG6, ANAPC7, ANKHD1-EIF4EBP3, ANKLE2, ANKS6, ANP32E, ANXA7, AP4B1, APEX1, APTX, AQP4, ARAP3, ARCN1, ARHGAP11A, ARHGAP11B, ARHGAP17, ARHGAP24, ARHGEF19, ARHGEF39, ARHGEF40, ARID1A, ARL13B, ARL2BP, ARL4A, ARL6IP6, ARL8B, ARLN, ARMC6, ARMC7, ARSB, ASB6, ASF1B, ASMTL, ASPM, ASTE1, ATAD2, ATAD5, ATF6B, ATG4D, ATP11C, ATP2A1, ATP5MJ, ATPSCKMT, AUNIP, AURKA, AURKB, AZIN2, B3GALNT2, B3GALT9, B4GALT2, B4GALT3, BARD1, BAZ1A, BAZ1B, BCL2L11, BCORL1, BCS1L, BFAR, BIRC2, BIRC5, BLM, BLMH, BLZF1, BMPR1B, BNIPL, BOD1, BOLA2-SMG1P6, BORA, BPHL, BPNT1, BRCA1, BRCA2, BRD4, BRIP1, BRME1, BRPF1, BTF3L4, BTN2A1, BUB1, BUB1B, BUD13, BYSL, BZW1, BZW2, C17orf58, C18orf54, C1GALT1C1L, C1orf159, C1orf74, C20orf144, C21orf58, C3orf38, C4orf46, C5, C5orf34, CABCOCO1, CABLES2, CACFD1, CACNG1, CACNG5, CACTIN, CAD, CANX, CAPN10, CAPN15, CAPN5, CARHSP1, CASP2, CASTOR1, CBFB, CBX2, CBX3, CCDC134, CCDC138, CCDC142, CCDC15, CCDC150, CCDC163, CCDC18, CCDC28B, CCDC77, CCDC85B, CCDC91, CCHCR1, CCL19, CCL27, CCL3L3, CCNA2, CCNB1, CCNB2, CCNE2, CCNF, CCNJL, CCT3, CCT4, CCT5, CCT6A, CCT7, CDC14A, CDC20, CDC25A, CDC25B, CDC25C, CDC42SE1, CDC45, CDC6, CDC7, CDC73, CDCA2, CDCA3, CDCA4, CDCA5, CDCA7, CDCA7L, CDCA8, CDH24, CDHR3, CDIN1, CDK1, CDK13, CDK2, CDK5RAP2, CDK6, CDKAL1, CDKN2C, CDKN3, CDR2L, CDT1, CENPA, CENPE, CENPF, CENPH, CENPI, CENPK, CENPL, CENPM, CENPN, CENPO, CENPP, CENPQ, CENPU, CENPW, CEP128, CEP131, CEP135, CEP152, CEP20, CEP55, CEP85, CERS5, CFAP410, CFAP68, CHAC2, CHAF1A, CHAF1B, CHCHD3, CHD1, CHEK1, CHEK2, CHMP1A, CHMP7, CHST11, CHST15, CHTF18, CHTOP, CHURC1, CIAPIN1, CIP2A, CKAP2, CKAP2L, CKM, CKS1B, CKS2, CLCC1, CLCN2, CLDN12, CLDN5, CLINT1, CLSPN, CLTB, CNOT10, CNOT11, CNOT9, CNTLN, CNTRL, CNTROB, COA1, COMMD3, COP1, COPB1, COPB2, COPS3, COPS7B, CPNE2, CPSF1, CPSF3, CPSF4, CPT2, CPXM1, CRADD, CRAT, CREB3L4, CREB5, CRNKL1, CRYAB, CRYL1, CSE1L, CSNK1A1, CSNK1G1, CSPG4, CSRP1, CSTF1, CSTF3, CTDSP2, CTNNAL1, CTPS1, CTR9, CTSF, CTTNBP2NL, CTU2, CUL1, CUL4A, CWC22, CWC25, CYB5R4, CYB5R5, CYP3A5, DARS2, DAXX, DBF4, DBP, DBR1, DCAF12, DCAF13, DCAF15, DCBLD1, DCHS1, DCLK1, DCLRE1B, DCP1A, DCP2, DCTPP1, DDIAS, DDX11, DDX19A, DDX20, DDX23, DDX27, DDX28, DDX31, DDX39B, DDX50, DDX59, DEDD, DEGS1, DEK, DEMA1, DENND1B, DENND6A, DENR, DEPDC1, DEPDC1B, DEPDC7, DEPTOR, DERL1, DERPC, DESI2, DFFA, DFFB, DGLUCY, DHFR, DHRS12, DHRS13, DHX16, DHX35, DHX37, DHX40, DHX8, DIAPH1, DIAPH3, DIO2, DISC1, DKC1, DLD, DLGAP5, DNA2, DNAAF10, DNAAF11, DNAJC2, DNAJC9, DNMBP, DNMT1, DNMT3A, DNMT3B, DOCK11, DOLK, DOLPP1, DONSON, DPH2, DPH7, DRAXIN, DSCC1, DSN1, DTL, DTNA, DUSP12, DUSP22, DUT, DVL2, DYNC2I2, E2F1, E2F2, E2F3, E2F6, E2F7, E2F8, E4F1, ECT2, EDARADD, EEA1, EEF2K, EEFSEC, EFL1, EFTUD2, EGLN3, EI24, EIF2AK1, EIF2AK3, EIF2AK4, EIF4G2, EIF4H, ELAC1, ELAC2, ELAVL1, ELK4, ELMOD2, ELOA, ELOVL5, ELP5, EMC1, EME1, EML4, ENTPD7, ENTR1, ENTREP3, EOLA2, EPB41L4A, EPHB2, EPHX2, ERAL1, ERCC6L, ERFE, ERGIC1, ERLIN1, ERN1, ERV3-1, ESCO2, ESPL1, ETS1, ETS2, EXO1, EXO5, EXOSC10, EXOSC2, EXOSC9, EXTL2, EXTL3, EYA3, EZH2, EZR, FAAP100, FAM107A, FAM110A, FAM111B, FAM114A2, FAM120A, FAM120AOS, FAM162A, FAM184B, FAM228B, FAM89B, FANCA, FANCB, FANCC, FANCD2, FANCE, FANCF, FANCG, FANCI, FANCL, FBN3, FBRS, FBXO22, FBXO42, FBXO43, FBXO5, FBXW2, FCHO2, FDPS, FEM1C, FEN1, FGF1, FH, FIGNL1, FIGNL2, FIRRM, FKBP14, FKBP7, FKBP8, FLAD1, FNDC3A, FOXD2, FOXD3, FOXM1, FREM2, FSAF1, FSBP, FTCDNL1, FTSJ1, G3BP1, GABPB1, GALNT1, GALNT15, GANAB, GART, GAS1, GAS2L3, GATAD2A, GBX2, GCFC2, GCNT2, GEMIN4, GEMIN6, GEN1, GGA2, GGH, GGTA1, GINS1, GINS2, GINS3, GINS4, GIT2, GJA1, GLE1, GLIPR1L2, GLMN, GLRX3, GLUL, GLYATL2, GMEB1, GMEB2, GMNN, GMPS, GNL3, GNPAT, GNPDA1, GNPTG, GOLGA2, GOLGA3, GOLGA8N, GOLT1B, GORASP2, GOSR2, GP1BB, GP9, GPAT4, GPC6, GPHRA, GPHRB, GPN1, GPR146, GPR156, GRAMD1A, GRINA, GRK6, GRPEL2, GSR, GSTM3, GTF2E1, GTF2H2, GTF2H2C, GTF2H4, GTF2H5, GTF2IRD2, GTF2IRD2B, GTF3C5, GTPBP2, GTSE1, GULP1, GXYLT1, H1-4, H2AB2, H2AB3, H2AC11, H2AC13, H2AC16, H2AC17, H2AX, H2AZ1, H2AZ2, H2BC11, H2BC15, H2BC17, H3C2, H3C3, H4C14, H4C9, HARS2, HASPIN, HAT1, HAUS2, HAUS5, HAUS8, HBG2, HBM, HBP1, HCAR1, HDAC8, HDGF, HDGFL2, HDLBP, HELLS, HELQ, HEPH, HERPUD2, HIGD1A, HJURP, HLCS, HMGB2, HMGB3, HMGN2, HMGN4, HMGXB3, HMMR, HNF4G, HNRNPA2B1, HNRNPA3, HNRNPD, HNRNPF, HNRNPL, HNRNPM, HNRNPR, HOGA1, HOOK2, HOXD3, HOXD4, HP1BP3, HPF1, HROB, HS2ST1, HSBP1, HSD11B2, HSD17B13, HSD17B7, HSPB8, HTRA2, HYOU1, IDE, IDH1, IDH2, IDNK, IER3IP1, IFNAR1, IFT52, IFT81, IGF2BP3, IGIP, IGSF3, IGSF9, ILF2, ILKAP, IMMT, INO80C, INTS10, INTS13, INTS15, INTS4, INTS5, INTS7, INTS8, INTS9, IPO4, IQCB1, IQCC, IQGAP3, ISCU, ISG20L2, ISL2, ISOC1, ITFG2, ITPKB, ITPRIPL1, IZUMO4, JADE2, JAM3, JPT1, JPT2, KANSL1L, KANSL2, KANSL3, KBTBD2, KDM1A, KDM4A, KDSR, KHDRBS1, KIAA0930, KIAA1614, KIF11, KIF14, KIF15, KIF18A, KIF18B, KIF20A, KIF20B, KIF22, KIF23, KIF24, KIF2C, KIF4A, KIFC1, KLF3, KLHDC8A, KLHL27, KMT5A, KNL1, KNOP1, KNSTRN, KNTC1, KPNA2, KPNA6, LAMA1, LANCL3, LARP4, LBH, LBR, LDAH, LEMD1, LETM2, LIG1, LIMA1, LIMCH1, LIMD1, LIN9, LMBR1L, LMNB1, LMNB2, LMO1, LMOD1, LPCAT1, LRP1, LRR1, LRRC36, LRRC41, LRRC59, LRRC66, LRWD1, LSG1, LZIC, MACROH2A1, MAD2L1, MAD2L1BP, MAD2L2, MAGED2, MAGOHB, MAK16, MANEA, MAP3K1, MAP3K2, MAP3K5, MAP4, MAPDA, MAPK14, MAPK7, MAPKAP1, MAST2, MASTL, MAVS, MAZ, MBNL3, MCM10, MCM2, MCM3, MCM4, MCM6, MCM7, MCM8, MEAK7, MED20, MED22, MED27, MEIS1, MELK, MEMO1, MEN1, MEST, METTL13, METTL2A, MEX3D, MFAP1, MFGE8, MFHAS1, MFSD11, MGA, MGME1, MIER1, MINPP1, MIOS, MIS12, MIS18A, MIS18BP1, MIXL1, MKI67, MKS1, MLEC, MLLT10, MMAA, MMADHC, MMS22L, MND1, MNS1, MOCS2, MPHOSPH6, MPZ, MPZL1, MRE11, MRM3, MRO, MRPL42, MRPL9, MRPS10, MRPS11, MRPS2, MRPS5, MRRF, MSANTD3, MSH2, MSH5, MSH6, MSL3, MSRB2, MSTO1, MTA2, MTBP, MTF1, MTF2, MTFR1L, MTFR2, MTHFD1, MTHFR, MTO1, MUS81, MUTYH, MXD3, MYBL1, MYBL2, MYO3B, N4BP2L1, NAA50, NAA60, NABP2, NAIF1, NANP, NARF, NASP, NCAPD2, NCAPD3, NCAPG, NCAPG2, NCAPH, NCOA3, NCSTN, NDC1, NDC80, NDE1, NDNF, NDOR1, NDP, NEBL, NEDD1, NEDD4, NEIL3, NEK2, NELFB, NELFCD, NEMP1, NEMP2, NEURL1B, NFATC3, NGLY1, NHEJ1, NHLRC3, NINL, NIP7, NIPA2, NKIRAS2, NLN, NME1, NME7, NOC3L, NODAL, NOL10, NOL11, NOL6, NOL8, NOL9, NOM1, NONO, NOP56, NOP58, NOTCH2, NOXA1, NPLOC4, NR2F2, NRAS, NRF1, NSDHL, NSMCE3, NSUN2, NSUN4, NT5C3A, NT5DC2, NUCB2, NUCLEOLIN, NUF2, NUP155, NUP160, NUP188, NUP205, NUP210, NUP214, NUP35, NUP42, NUP85, NUP88, NUP93, NUP98, NUSAP1, NVL, NWD1, OAZ3, OCM, ODC1, ODF2, OGFOD1, OGFRL1, OIP5, OLFM2, ONECUT1, ORC1, ORC5, ORC6, ORMDL1, OTUD1, OTULIN, OXSR1, P4HA1, PA2G4, PABIR3, PACRG, PAFAH2, PAICS, PAK1IP1, PAQR5, PARD6G, PARN, PARP1, PARP16, PARPBP, PASK, PATL1, PAXIP1, PBK, PBX3, PBX4, PCDHB14, PCDHB16, PCGF5, PCGF6, PCID2, PCLAF, PCNA, PCNX3, PCYT2, PDE12, PDE4B, PDE7A, PDIK1L, PDSS1, PDSS2, PEBP4, PEX13, PFKFB4, PGAM5, PGD, PHACTR2, PHACTR4, PHF19, PHRF1, PHTF2, PI16, PI4KB, PIAS3, PIAS4, PIF1, PIGF, PIGN, PIGW, PIK3R3, PIMREG, PINK1, PIP5K1A, PKMYT1, PKN2, PKN3, PLA2G4C, PLAGL2, PLCD3, PLCE1, PLCG1, PLCXD1, PLEC, PLEKHA2, PLEKHG2, PLK1, PLK4, PLPP1, PLPP5, PLSCR4, PLXNA3, PMPCA, PNPO, PNRC2, POC1A, POC1B-GALNT4, POFUT2, POGLUT1, POGLUT2, POLA1, POLA2, POLD3, POLDIP2, POLE, POLE2, POLE3, POLG, POLG2, POLH, POLQ, POLR1A, POLR2D, POLR2J2, POLR3C, POLR3G, POM121, POM121C, POP1, POPDC1, POU2AF3, PPAT, PPHLN1, PPIL1, PPIL4, PPM1G, PPM1N, PPP1CC, PPP1R15B, PPP1R8, PPP2R1B, PPP3CC, PPP4R1, PPRC1, PRC1, PRCC, PRDM5, PREB, PRELID3B, PRIM1, PRIM2, PRIMPOL, PRKAR2A, PRKD3, PRMT6, PROM1, PRPF3, PRPF38B, PRPF4, PRPSAP1, PRR11, PRRC1, PRUNE2, PSKH1, PSMB7, PSMC3IP, PSMD11, PSMD14, PSMD2, PSMD4, PSMD5, PSMD6, PSMD7, PSME3, PSME4, PTCD1, PTGES3L-AARSD1, PTH1R, PTN, PTTG1, PUF60, PUS7, PYGO2, RAB28, RAB35, RAB40AL, RABIF, RACGAP1, RAD18, RAD51, RAD51AP1, RAD51D, RAD54B, RAD54L, RAE1, RAN, RANBP1, RANBP3L, RARA, RARS2, RASSF10, RBAK, RBBP4, RBBP7, RBBP8, RBFA, RBL1, RBM10, RBM15, RBM15B, RBM34, RBM4, RBM44, RBM7, RBMX2, RCC1, RCC2, RDM1, RECQL, RECQL4, RESF1, RETREG1, RETREG3, REXO5, RFC2, RFC3, RFC4, RFC5, RFWD3, RFX5, RHNO1, RHOBTB1, RINT1, RIOK1, RLF, RMI1, RMI2, RNASEH2A, RNASEH2B, RNF138, RNF145, RNF168, RNF216, RNF26, RNF34, RNF4, RNF40, RNFT1, ROPN1B, RPA1, RPA2, RPA3, RPP30, RPRD1B, RPUSD1, RRM1, RRM2, RRP15, RSPH3, RTEL1, RTKN2, RUMY1, RUMY2, RUMY3, RUMY4, RXYLT1, RYK, S100PBP, S1PR1, SAAL1, SACK1D, SAE1, SAP18, SASS6, SBDS, SCARF2, SCLT1, SCLY, SCYL2, SEC14L2, SEC22A, SEC23B, SEC24A, SEC31A, SENP1, SEPTIN10, SERTAD2, SET, SETD3, SETMAR, SFMBT1, SFXN2, SFXN5, SGO1, SGO2, SH3KBP1, SH3PXD2B, SHCBP1, SHLD2, SHMT2, SHPK, SHQ1, SIAH2, SIKE1, SIPA1L3, SIRAL1, SIRPA, SKA1, SKA2, SKA3, SKIC2, SKP2, SLBP, SLC10A7, SLC16A1, SLC25A13, SLC25A15, SLC25A17, SLC25A18, SLC25A25, SLC25A51, SLC30A5, SLC30A6, SLC31A1, SLC33A1, SLC35B1, SLC35B2, SLC35D1, SLC35F5, SLC37A1, SLC38A9, SLC4A4, SLC5A6, SLC71A2, SLC7A6, SLC9D1, SLFNL1, SLX4IP, SMAD7, SMARCA1, SMARCAL1, SMARCD1, SMARCE1, SMC2, SMC4, SMC5, SMG5, SMNDC1, SMPD4, SMUG1, SMURF1, SMYD3, SNIP1, SNRPA1, SNRPD1, SNTA1, SNX24, SOD1, SORL1, SP1, SP5, SPAG5, SPC24, SPC25, SPCS3, SPDL1, SPDYE2, SPICE1, SPIN4, SPINDOC, SPOUT1, SPSB4, SPX, SRBD1, SRFBP1, SRGAP2, SRP19, SRP68, SRRM1, SRRM5, SRSF1, SRSF10, SRSF2, SRSF3, SRSF7, SSB, SSH2, SSPN, SSRP1, ST3GAL2, ST7L, STAU1, STEAP1B, STIL, STIMATE, STIMATE-MUSTN1, STIP1, STK32A, STK32B, STK4, STRADA, STRN4, STT3B, STX2, STXBP4, SUMO2, SUSD1, SUV39H1, SUV39H2, SUZ12, SYNPO2, TACC3, TAF11, TAF1A, TAF1B, TAF6, TAF7, TAF8, TANC1, TARDBP, TARS1, TARS2, TBC1D17, TBC1D31, TBC1D7, TBCCD1, TBL3, TCEAL3, TCEAL4, TCF19, TCOF1, TCTN3, TDG, TDP1, TEDC1, TEDC2, TELO2, TEX30, TFB2M, TFG, TGDS, TGIF2-RAB5IF, TGS1, THADA, THAP1, THAP4, THOC5, THRAP3, THUMPD3, TICRR, TIGAR, TIGD6, TIMELESS, TIMM22, TIMM29, TIMM8A, TIMP3, TIPIN, TK1, TLCD3A, TM6SF2, TM7SF3, TM9SF1, TM9SF2, TM9SF4, TMA16, TMC1, TMED2, TMED5, TMED7, TMEM106C, TMEM116, TMEM131L, TMEM164, TMEM168, TMEM182, TMEM201, TMEM203, TMEM209, TMEM229A, TMEM253, TMEM255A, TMEM263, TMEM38B, TMEM39A, TMEM43, TMEM44, TMEM47, TMEM79, TMEM81, TMEM97, TMPO, TMSB15B, TMUB2, TMX3, TNPO1, TONSL, TOP1, TOP2A, TOP3A, TOR1A, TOR1AIP2, TOR1B, TP53I3, TP53INP1, TP73, TPX2, TRAF2, TRAF4, TRAF7, TRAIP, TRAPPC14, TRAPPC6A, TRIB2, TRIB3, TRIM16, TRIM24, TRIM25, TRIM26, TRIM27, TRIM45, TRIP12, TRIP13, TRIT1, TRMT10C, TRMT44, TRMT6, TRMT61B, TROAP, TRPC4AP, TRPM7, TSEN15, TSPAN17, TSPAN18, TSR1, TSR2, TTC16, TTC27, TTC9C, TTF2, TTI2, TTK, TTPAL, TUBA1A, TUBB, TUBB2B, TUBD1, TUBG1, TULP3, TUT4, TUT7, TVP23B, TXNDC9, TXNL4B, TXNRD1, TYMS, UBA1, UBE2C, UBE2I, UBE2S, UBE2T, UBE3C, UBTD2, UBXN2A, UGDH, UGGT1, UHRF1, UIMC1, UMPS, UNG, UPF3B, USF1, USP1, USP24, USP36, USP39, USP48, UTP15, UTP18, UTP20, VAC14, VANGL1, VARS1, VASH2, VAV2, VCF1, VGLL4, VMA12, VPS18, VPS25, VPS54, VPS72, VRK1, WASHC4, WBP2, WDCP, WDHD1, WDR3, WDR4, WDR41, WDR5, WDR54, WDR55, WDR62, WDR70, WDR76, WRAP53, WWC1, WWC3, XKR5, XPNPEP1, XRCC2, XRCC3, XRCC5, XRCC6, XRN2, XYLB, YARS2, YEATS4, YRDC, YTHDF1, ZAR1, ZBED1, ZBTB17, ZBTB2, ZBTB21, ZBTB8A, ZBTB9, ZC3H11A, ZC3HAV1L, ZC3HC1, ZCCHC10, ZCCHC3, ZDHHC16, ZDHHC2, ZDHHC6, ZDHHC7, ZFAND4, ZFAT, ZFYVE21, ZGRF1, ZHX1-C8orf76, ZMPSTE24, ZMYM1, ZMYM4, ZMYM5, ZMYND19, ZNF101, ZNF12, ZNF124, ZNF140, ZNF20, ZNF200, ZNF207, ZNF232, ZNF26, ZNF28, ZNF282, ZNF283, ZNF300, ZNF316, ZNF345, ZNF35, ZNF354A, ZNF367, ZNF480, ZNF492, ZNF513, ZNF530, ZNF558, ZNF561, ZNF574, ZNF577, ZNF586, ZNF598, ZNF618, ZNF625, ZNF630, ZNF644, ZNF655, ZNF66, ZNF668, ZNF684, ZNF69, ZNF695, ZNF724, ZNF726, ZNF730, ZNF76, ZNF77, ZNF777, ZNF792, ZNF799, ZNF800, ZNF829, ZNF845, ZNF85, ZNF850, ZNF878, ZNF90, ZNG1B, ZSCAN16, ZSCAN20, ZSCAN25, ZSWIM4, ZSWIM9, ZW10, ZWILCH, ZWINT, ZZZ3

Column: CAS-115-1261-s001.csv--Unnamed_5
Genes (1279): A1BG, AAMDC, AARS1, AASDHPPT, ABCB8, ABCG1, ABLIM1, ABTB2, ACADSB, ACER2, ACKR4, ACTN2, ACVR1B, ADA, ADAT3, ADCY9, ADGRV1, ADISSP, ADRM1, AFF2, AFF3, AFTPH, AGL, AHCYL2, AHDC1, AHI1, AHSA1, AIP, AK6, AKAP10, AKAP11, AKIP1, AKR1A1, AKR1B1, AKT1S1, ALDH16A1, ALDH8A1, ALDOB, ALG3, ALG5, ALKBH7, AMBRA1, AMFR, ANAPC11, ANKRD12, ANKRD13C, ANXA2R, AP1AR, AP5M1, APIP, APOA1, APOL4, APOOL, APRT, AQP11, ARAP1, ARAP2, ARF5, ARFGEF3, ARHGAP32, ARHGAP5, ARHGEF12, ARHGEF17, ARHGEF9, ARL14EP, ARL15, ARL16, ARL6IP1, ARMCX5-GPRASP2, ARPC1A, ARPP19, ARRDC1, ARRDC4, ASH1L, ASIP, ATG2B, ATL2, ATP2A2, ATP2C1, ATP5MC2, ATP5MF, ATP6V0E1, ATP7B, ATP9A, ATRN, ATXN1, ATXN3, ATXN7L1, ATXN7L3B, AUTS2, AVL9, AZI2, B3GAT3, B4GALNT1, B4GALT6, B4GALT7, BACC1, BAX, BBS1, BBS12, BCAP29, BCL7B, BCL7C, BEX4, BICRAL, BLOC1S3, BLTP1, BLTP3B, BLVRA, BMP8A, BMPR2, BNIP3, BOD1L1, BOLA2B, BRAF, BRD10, BRI3, BRK1, BRMS1, BRWD1, BTBD1, BTRC, BUD31, C10orf88, C11orf42, C11orf98, C12orf57, C19orf53, C19orf81, C1orf53, C21orf140, C2orf69, C2orf81, C5orf22, C5orf63, C6orf120, C9orf72, CAB39, CACNA1D, CAPRIN2, CAPS2, CARM1, CASD1, CATSPERH, CBFA2T2, CBR3, CC2D1A, CCDC107, CCDC12, CCDC124, CCDC137, CCDC159, CCDC171, CCDC186, CCDC51, CCDC6, CCDC61, CCNC, CCSAP, CD101, CD200, CDC26, CDC27, CDC37L1, CDC40, CDC42BPA, CDC42BPB, CDC50A, CDK14, CDK17, CDK20, CDK2AP2, CDKL1, CDPF1, CDS2, CELF2, CELSR2, CENPB, CENPVL3, CENPX, CETP, CFL1, CHCHD2, CHCHD5, CHID1, CHKB, CHLSN, CHMP2A, CHMP2B, CHMP4A, CHMP6, CHRNB1, CHST12, CIAO2B, CIC, CIMIP2A, CISD3, CIT, CLCN6, CLIP4, CLN6, CLOCK, CMC4, CNOT7, CNPY3, CNPY4, CNST, COG6, COMMD1, COMMD3-BMI1, COMMD4, COMMD6, COMMD7, COMMD9, COMT, COPE, COPS2, COPS6, COQ8B, CORO1B, COTL1, COX8A, CPEB4, CREB3L1, CREBRF, CRELD2, CRTAP, CRYGS, CSGALNACT1, CSRP2, CTU1, CUTA, CWC15, CX3CL1, CXCR5, CYBC1, CYTH3, CYTL1, DAAM1, DAB1, DAGLA, DAP3, DBT, DCAF12L2, DCPS, DCST2, DCUN1D5, DDB2, DDHD2, DDI2, DDX54, DDX56, DECR2, DENND4B, DGUOK, DHRS4, DHRS4L2, DHRS7B, DHRSX, DICER1, DIPK1A, DKKL1, DLAT, DLG1, DMD, DMWD, DMXL1, DMXL2, DNAAF9, DNAH1, DNAJA1, DNAJA2, DNAJB14, DNAJB4, DNAJC16, DNAJC27, DNLZ, DNM1L, DNPEP, DNPH1, DOCK4, DOK6, DORIP1, DPM3, DPP8, DPY30, DRAM2, DRAP1, DRG2, DST, DSTYK, DTX2, DUS1L, DUSP15, DYNC1H1, DYNC1LI1, DYNC1LI2, EBP, ECH1, EDA2R, EDF1, EEF1B2, EFR3B, EIF3G, EIF3M, EIF4E, EIF4G3, EIF5, EIF5A, EIF6, ELMO2, ELOF1, ELOVL6, ELP6, EMC6, EMC7, EML3, EML6, ENPP4, ENTPD4, EPHX3, EPOR, EPS15L1, ERBB4, ERCC1, ERGIC3, ERICH2, ERLEC1, ERP29, ESRRG, ETNK1, ETV2, EVA1B, EXOC6B, EXOSC1, EXOSC4, EXOSC6, EZH1, FAAP20, FAM13A, FAM169A, FAM171B, FAM174C, FAM199X, FAM204A, FAM217B, FAM3A, FAM50A, FAM8A1, FAR1, FARS2, FASTK, FAT4, FAU, FBXL14, FBXL17, FBXL19, FBXL3, FBXO31, FBXO33, FBXO34, FDXR, FGF14, FGFR1OP2, FHIP2A, FHOD3, FIBP, FIG4, FKBPL, FLCN, FLT3LG, FLYWCH1, FLYWCH2, FMC1, FMN2, FNIP2, FOXD4L4, FOXO3, FOXP2, FOXP4, FRAS1, FREM3, FRS3, FRYL, FUNDC2, FUZ, FYRD1, FZD2, FZD3, G3BP2, G6PC3, GABARAP, GADD45GIP1, GALK1, GAREM1, GBA2, GDF7, GET3, GET4, GFM2, GFUS, GGNBP2, GGT1, GGT7, GHDC, GIPC1, GLCE, GLRX2, GNAQ, GNB1, GNB2, GNPDA2, GNPTAB, GNRH1, GPA33, GPAA1, GPAM, GPLD1, GPR108, GPR75, GPS1, GPS2, GRAP, GSC, GSTK1, GSTP1, GTF3A, GUCY1A2, H2AC18, H2AC8, H2BC5, H3C4, H4C11, HACD2, HACD3, HACE1, HAPLN3, HAUS7, HAX1, HBS1L, HDAC10, HECTD4, HECW1, HECW2, HERC1, HERC3, HIGD2A, HINT2, HINT3, HLA-A, HNRNPH2, HOMER3, HPX, HSCB, HSD17B1, HSD17B10, HSP90AB1, HSPA13, HSPA4, HSPA8, HSPE1, HTT, HYCC2, HYI, IAH1, IDUA, IFI27L1, IFRD2, IFT43, IFT80, IKBKG, INTU, IP6K1, IRF7, ISCA1, ISG15, ISOC2, ITFG1, ITGAE, ITPA, ITSN1, ITSN2, JTB, KATNAL1, KATNB1, KCNA2, KCND3, KCNMB2, KCTD13, KIAA0232, KIAA0319L, KIF3A, KIF3C, KIFAP3, KIT, KLHL15, KLHL18, KLHL9, KRT10, KRTCAP2, LAMTOR1, LAMTOR2, LAMTOR4, LARP1, LARS2, LAT, LBX2, LCA5, LENG1, LIG4, LIMD2, LIN37, LMBRD2, LMTK2, LOC102723451, LRATD1, LRP12, LRPPRC, LRRC37A, LRRC45, LRRC8B, LSM11, LSM3, LSM4, LTA, LTA4H, LY6G5C, LYRM4, MAD1L1, MAFG, MAGI3, MALSU1, MAN1A2, MAN2A2, MAN2B1, MANBAL, MAP1LC3B, MAP2K2, MAP3K11, MAP3K12, MAP9, MAPK8IP3, MARCHF6, MARF1, MBD3, MCRS1, MDH2, MEA1, MED12L, MED15, MED18, MEF2B, MEGF9, METTL15, MIGA2, MINAR1, MINDY2, MKRN2, MLLT3, MMEL1, MNT, MORF4L2, MOSMO, MPG, MPHOSPH8, MPRIP, MPV17L2, MRI1, MRM2, MROH6, MRPL11, MRPL12, MRPL13, MRPL14, MRPL16, MRPL2, MRPL22, MRPL23, MRPL24, MRPL27, MRPL33, MRPL36, MRPL38, MRPL4, MRPL40, MRPL47, MRPL51, MRPL53, MRPL54, MRPL55, MRPL57, MRPL58, MRPS12, MRPS18A, MRPS21, MRPS24, MRPS26, MRPS33, MRPS34, MRPS6, MRPS7, MSRB1, MSX1, MTA3, MTCL1, MTFP1, MTMR12, MTMR14, MTMR6, MTMR9, MTPN, MTX1, MYCBP2, MYL6, MYLK4, MYO5A, MYO9A, MYZAP, NAA10, NAA30, NAALAD2, NACC1, NAGK, NANS, NAPEPLD, NAPRT, NAXE, NBEA, NCKAP1, NCOA2, NCR3LG1, NDFIP1, NDUFA11, NDUFA2, NDUFA7, NDUFB11, NDUFB2, NDUFS1, NDUFS6, NDUFS8, NDUFV3, NEMF, NENF, NEU3, NEURL4, NEXMIF, NFAT5, NFKBIE, NISCH, NKRF, NKX2-5, NKX3-2, NLRX1, NME2, NOC4L, NOL12, NOMO1, NOP10, NOP53, NOSIP, NPB, NPIPA7, NR1D2, NR1H3, NR2F6, NRCAM, NTM, NTN4, NTRK2, NUB1, NUDT22, NUDT4, OCRL, OGFOD2, OGFOD3, OPA1, OPCML, OR2C1, ORAI1, ORAI3, ORC3, ORC4, ORMDL3, OST4, OTUB2, OVCA2, OXLD1, P2RY11, PACRGL, PAF1, PAFAH1B1, PAIP2, PAK5, PALM3, PAQR3, PARL, PAXX, PCDH1, PCDH20, PCDH7, PCDH9, PCDHAC1, PCDHGA2, PCDHGA4, PCDHGA7, PCDHGB5, PCGF1, PCNP, PCNT, PCNX1, PCYOX1, PDE4D, PDLIM2, PDPK1, PDRG1, PDS5B, PDZD11, PDZD2, PEDS1, PEG10, PET100, PEX11G, PEX19, PEX39, PFDN6, PFKM, PFN1, PGAP2, PGAP4, PGLS, PHB1, PHKG2, PHLDB3, PHLPP2, PHPT1, PIAS1, PIGBOS1, PIGU, PIH1D1, PIK3R1, PIN4, PIP4P1, PIPOX, PITPNB, PKD1, PLAAT2, PLCB1, PLCB4, PLCXD2, PLEKHA4, PLEKHA5, PLEKHB2, PLEKHJ1, PLEKHM3, PLEKHO1, PLPBP, PLPP3, PLPP7, PLXNA2, PNMA1, PNMA8A, PNPLA3, PNPLA8, POLR2J, POLR3A, POMC, POPDC2, POR, PORCN, PPA1, PPA2, PPCDC, PPIA, PPM1A, PPP1CA, PPP1R12B, PPP1R13L, PPP1R21, PPP1R26, PPP1R9A, PPP2CA, PPTC7, PQBP1, PRADC1, PRDM2, PRELID1, PREP, PRKAB2, PRKCI, PRKCSH, PRMT1, PRPF31, PRRX2, PSMA2, PSMB1, PSMB3, PSMB4, PSMB6, PSMB8, PSMD1, PSMD13, PSMD9, PSME1, PSME2, PSMG3, PSMG4, PSTPIP1, PTCD2, PTEN, PTMA, PTPMT1, PTPN4, PTPRF, PTPRK, PTPRO, PTRH2, PUM1, PYGB, PYM1, QTMAN, R3HDM1, R3HDM4, RAB11A, RAB11FIP2, RAB13, RAB1B, RAB3GAP1, RAB5A, RAB6A, RAB9B, RABEP2, RABGAP1L, RAC1, RAD23A, RAD9B, RADX, RALY, RANBP2, RANGRF, RAPGEF2, RAPH1, RASA1, RASAL2, RB1CC1, RBFOX2, RBIS, RBM42, RCC1L, RDH5, REEP4, RELCH, RELL1, REPS1, RERE, RETREG2, RFXANK, RGPD6, RGS17, RHOA, RHOT1, RIBC2, RIPOR1, RLIG1, RLIM, RNASEH1, RNASEH2C, RNF103, RNF115, RNF123, RNF166, RNF167, RNF25, RNF41, RNF7, RNH1, ROCK2, ROMO1, RORA, RPAP3, RPL10A, RPL13, RPL13A, RPL18, RPL21, RPL22L1, RPL24, RPL26, RPL27, RPL27A, RPL28, RPL3, RPL32, RPL34, RPL35, RPL35A, RPL36, RPL36A, RPL37, RPL37A, RPL38, RPL39, RPL41, RPL9, RPLP1, RPLP2, RPP21, RPP25L, RPS10, RPS10-NUDT3, RPS11, RPS12, RPS13, RPS14, RPS15, RPS17, RPS18, RPS19, RPS20, RPS21, RPS23, RPS25, RPS26, RPS27, RPS27A, RPS28, RPS29, RPS4X, RPS5, RPS6, RPS6KB2, RPS9, RPSA2, RRAGB, RSKR, RTF2, RTL10, RTL8A, RTN4RL2, RUNDC1, RUVBL2, RYBP, SAC3D1, SAP25, SAPCD1, SAT2, SBNO1, SC5D, SCAI, SCAMP1, SCAND1, SCAPER, SCNM1, SCRN1, SCRN2, SDF2, SDF2L1, SDHAF2, SDHD, SDK2, SDSL, SEC11A, SEC23A, SEC61G, SEC62, SECISBP2L, SEH1L, SEL1L, SELENOH, SELENOI, SEM1, SERAC1, SERPINB6, SESN3, SF3B5, SGMS1, SGPP1, SHARPIN, SIK2, SIL1, SIN3B, SIVA1, SKIC8, SLC16A7, SLC22A23, SLC23A2, SLC25A10, SLC25A16, SLC25A35, SLC25A38, SLC25A39, SLC25A40, SLC25A42, SLC25A44, SLC25A46, SLC25A5, SLC2A13, SLC30A4, SLC30A9, SLC35D4, SLC37A4, SLC39A10, SLC39A3, SLC3A2, SLC43A1, SLC4A8, SLC61A1, SLC6A1, SLC71A1, SLC7A11, SLC9B2, SLF1, SLK, SLMAP, SLU7, SMG9, SMIM13, SMIM26, SMIM7, SMOX, SNAPC2, SNF8, SNRPC, SNRPD2, SNRPE, SNUPN, SNX11, SNX17, SNX25, SNX30, SNX8, SOCS5, SPATA31G1, SPATC1L, SPCS1, SPDYA, SPEGNB, SPIN1, SPINK8, SPMIP4, SPR, SPSB2, SRA1, SRD5A3, SRM, SRPK2, SS18L2, SSBP1, SSNA1, SSR4, SSTR1, ST3GAL4, ST6GALNAC4, ST8SIA5, STAM, STAP2, STAU2, STK39, STOX2, STX18, STX5, STX8, STYXL1, SUCLA2, SUGCT, SUMF2, SUPT4H1, SURF1, SURF2, SWI5, SWSAP1, SYCE3, SYNE1, SYNGAP1, SYS1, TAB3, TACO1, TADA3, TALDO1, TAS1R1, TAX1BP3, TBC1D24, TBCA, TBCC, TBPL1, TCF7, TCP11L1, TCP11L2, TECPR2, TEN1, TENT4B, TERF2IP, TEX264, TFEB, THAP3, THAP8, TIAM2, TIMM10, TIMM13, TIMM17B, TIMM23, TIMM8B, TLL1, TM2D3, TMED1, TMED8, TMEM101, TMEM102, TMEM11, TMEM120A, TMEM126A, TMEM134, TMEM147, TMEM14C, TMEM150A, TMEM170B, TMEM179B, TMEM181, TMEM184B, TMEM208, TMEM216, TMEM223, TMEM243, TMEM245, TMEM256, TMEM258, TMEM60, TMEM63B, TMEM80, TMEM86B, TMPPE, TMUB1, TNIK, TNNI2, TOGARAM1, TOMM20, TOMM40, TOMM5, TOMM6, TOMM70, TP53I13, TPGS1, TPGS2, TPRA1, TRAF3, TRAPPC1, TRAPPC10, TRAPPC6B, TRIM2, TRIM23, TRIM37, TRIM46, TRIM47, TRIM66, TRIR, TRMT112, TRMT61A, TRPC1, TRUB1, TSC22D1, TSC22D2, TSPAN10, TSPAN33, TSPYL4, TSR3, TSSC4, TTBK1, TTBK2, TTC33, TUBB3, TUSC3, TXNDC17, UAP1L1, UBA52, UBE2D4, UBE2E2, UBE2L6, UBE2O, UBE2W, UBLCP1, UBQLN1, UBQLN2, UBQLNL, UBR3, UCHL5, UCP2, UFC1, UFSP1, UHMK1, UNC13B, UNC13D, UQCC3, UQCC5, UQCRQ, USE1, USP11, USP14, USP27X, USP31, USP32, USP33, USP35, USP5, UVRAG, UXT, VAMP4, VAT1L, VCPIP1, VCPKMT, VEGFB, VPS13A, VPS13D, VPS28, VPS35, VPS36, VPS41, VPS50, VRK3, VSTM4, VWA8, WASF1, WASL, WDR17, WDR37, WDR44, WDR47, WDR83OS, WHR1, WIPF2, WNT7B, YBEY, YIPF2, YKT6, ZBTB11, ZBTB38, ZBTB41, ZC2HC1A, ZCCHC2, ZCWPW2, ZDHHC17, ZDHHC21, ZDHHC4, ZFAND2B, ZFAND5, ZFPL1, ZFYVE19, ZFYVE27, ZFYVE9, ZGPAT, ZIM2, ZMAT5, ZMYND8, ZNF106, ZNF223, ZNF25, ZNF280B, ZNF296, ZNF382, ZNF415, ZNF511, ZNF524, ZNF554, ZNF57, ZNF573, ZNF576, ZNF579, ZNF581, ZNF628, ZNF710, ZNF728, ZNF784, ZNF787, ZNF837, ZNG1A, ZNHIT1, ZNHIT2, ZNRF3, ZSCAN31, ZSWIM7, ZYG11B

Column: CAS-115-1261-s001.csv--Unnamed_6
Genes (356): ABCC6, ABHD17C, ADIG, ADORA1, AGBL2, AK1, AK7, AK8, AKAP14, AKIRIN2, AKR7L, ANGPTL1, ANKMY1, ANKRD2, ANKRD53, ARFIP2, ARMC12, ARMC2, ARMC3, ARMH1, ASPSCR1, ATF7-NPFF, ATG4B, ATG9B, B3GLCT, B9D1, B9D2, BBS4, BBS5, BCO2, C10orf105, C11orf52, C11orf68, C19orf44, C19orf73, C1QTNF2, C20orf96, C6orf118, C6orf52, C7orf57, C8G, C9orf40, C9orf50, CACNG6, CALML6, CAPS, CATIP, CCDC13, CCDC146, CCDC148, CCDC157, CCDC170, CCDC183, CCDC24, CCDC30, CCDC39, CCDC40, CCDC57, CCDC74A, CCDC74B, CCDC81, CCR10, CEP19, CES3, CETN2, CFAP119, CFAP126, CFAP144, CFAP157, CFAP161, CFAP184, CFAP206, CFAP210, CFAP221, CFAP251, CFAP276, CFAP298, CFAP298-TCP10L, CFAP43, CFAP46, CFAP52, CFAP53, CFAP54, CFAP57, CFAP58, CFAP61, CFAP69, CFAP70, CFAP73, CFAP77, CFAP90, CFAP91, CFAP92, CFAP96, CFAP99, CIB2, CIMAP3, CIMIP2B, CIMIP2C, CIMIP5, CIMIP6, CLBA1, COX19, CYP4F3, CYSRT1, DALRD3, DAW1, DENND1A, DHRS11, DLEC1, DNAAF1, DNAAF19, DNAAF3, DNAAF4, DNAAF8, DNAH5, DNAH6, DNAI3, DNAI4, DNAI7, DPCD, DRC1, DRC10, DRC12, DRC2, DRC3, DRC5, DRC7, DRC9, DRD4, DYDC2, DYNC2LI1, DYNLRB2, DYNLT2B, DYNLT5, EFCAB10, EFCAB12, EFCAB6, EFCC1, EFHC1, EFHC2, EIF3CL, EMID1, ENKUR, ENO4, ERBB2, ETNK2, FAM187A, FAM86B1, FANK1, FBF1, FBXO15, FBXW9, FHAD1, FOLR1, FOXJ1, FREM1, FSIP1, GAS2L2, GATD1, GDF5, GLI1, GLI4, GMPR, GNB1L, GNMT, GOLT1A, GPR137, GRTP1, GYG2, H2BC6, HORMAD2, HOXD10, HOXD11, HOXD9, HSD17B3, HYDIN, IFT122, IFT22, IFT46, IFT88, IL17RE, IQCE, IQCH, IQCK, IQCN, IQUB, IRS1, KATNAL2, KAZALD1, KIF9, KLHL41, KLKB1, KRTAP5-7, LASP1, LFNG, LIAT1, LOC102724594, LRCOL1, LRGUK, LRRC23, LRRC34, LRRC43, LRRC46, LRTOMT, LYSMD4, MAPK15, MARCHF10, MDH1B, MED25, MEIG1, MIB2, MINDY4, MLF1, MMACHC, MMP23B, MOK, MORN1, MORN2, MORN3, MORN5, MSMP, MYOG, MYOZ3, MZF1, NAT14, NECTIN3, NEIL1, NEK11, NEK5, NME9, NPHP1, NUDT16L1, NUDT2, NUDT8, ODAD2, ODAD3, ODAD4, OSCP1, OTOS, PAM16, PCSK4, PGAM2, PGAP3, PIDD1, PIERCE1, PIERCE2, PIH1D2, PIRT, POMZP3, PPIL6, PPP1R16A, PPP1R36, PPP1R42, PRDX3, PRR29, PTCH2, PTDSS2, PTPRE, PTRH1, PXMP2, PYCR3, RABL2B, RADIL, RFX2, RHOXF1, RIBC1, RIIAD1, RLN2, RNF126, RNF215, ROBO3, ROPN1L, RPGR, RRP1, RSPH1, RSPH14, RSPH4A, SARS2, SAXO2, SAXO4, SCX, SERPINI2, SFI1, SLC16A4, SLC17A5, SLC19A1, SLC51B, SLX9, SMIM5, SOHLH2, SPA17, SPACA9, SPAG1, SPAG16, SPAG8, SPATA17, SPATA24, SPATA33, SPATA4, SPEF1, SSBP4, STKLD1, SULT1A4, TCTN1, TCTN2, TEKT1, TEKT2, TEKT3, TERT, TMEM183A, TMEM222, TMEM231, TMEM232, TMEM50B, TMEM52, TMEM54, TMEM62, TMEM67, TMEM9, TNNI3, TOGARAM2, TP53AIP1, TREH, TSGA10, TSNAXIP1, TSPAN14, TTC21A, TTC23L, TTC34, TUBB4B, TZMP1, UBE2D1, UBXN11, ULK4, VPS26A, VWA3A, VWA3B, WASHC2A, WASHC2C, WDR38, WDR93, WHRN, WIPI2, ZBBX, ZDHHC24, ZFTRAF1, ZMYND10, ZMYND12, ZNF165, ZNF214, ZNF444, ZNF474, ZNF487, ZNF580, ZNRD2

Column: CAS-115-1261-s001.csv--Unnamed_7
Genes (322): ABCA2, ABCA8, ABCB1, ACYP2, ADAP1, ADARB2, ADIPOR2, ADRB2, AFMID, ALAD, ANKRD18A, ANKRD40, ANLN, APLP1, APOD, ARHGAP23, ARHGEF16, ARHGEF37, ASB4, ASPA, ATG4C, ATP2C2, BACE1, BARX2, BCAS1, BEST1, BIN1, BOK, BTBD16, C10orf90, C1orf198, C21orf91, CAPN3, CAPN9, CARNS1, CCNY, CD22, CDC42EP2, CDH19, CDK18, CDKN1C, CERCAM, CFL2, CHADL, CHN2, CLCA4, CLDN11, CLDND1, CLMN, CNDP1, CNP, CNTN2, CNTNAP4, COL4A5, CPOX, CSNK1D, CTSV, CYP2J2, DBNDD2, DDX41, DHRS9, DNAH17, DNAJB2, DOCK5, DOHH, DUSP7, EDA, EDIL3, EEIG1, EFHD1, EHF, ELOVL7, EMC2, ENPP2, ENPP6, EPB41L2, ERLN, ERMN, ERMP1, ESRRB, ETNPPL, EVI2A, FA2H, FAHD2B, FAM107B, FAM124A, FAM131C, FAM151B, FAM178B, FAXDC2, FCHO1, FECH, FEZ2, FGD4, FGFR2, FNBP1, FOLH1, FRK, FUT8, FXYD4, GAL3ST1, GJB1, GJC2, GLDN, GLTP, GOLPH3L, GPD1, GPIHBP1, GPR37, GPR62, GRM3, HADHB, HAPLN2, HDAC11, HHATL, HHIP, HMSD, HOXD1, HPN, HS3ST4, HSDL2, HSPA2, INF2, IP6K3, IPO13, IRAK1, KANK3, KANK4, KBTBD3, KCNMB4, KCTD21, KIF13B, KIF19, KIF1C, KLHL32, KLK6, LACC1, LANCL1, LDB3, LGI3, LHPP, LIPE, LMBRD1, LMTK1, LPAR1, LRP2, LRRC63, LSMEM2, LSR, LSS, MAG, MAL, MAP6D1, MAP7, MAPRE2, MBP, MEP1A, MFAP3L, MID1IP1, MOBP, MOG, MORC1, MPC1, MTMR10, MTMR8, MTURN, MTUS1, MYL3, MYO1D, MYOT, MYRF, NINJ2, NIPA1, NIPAL4, NKAIN2, NKAP, NKX6-2, NOP16, NRIP2, NRN1L, NT5DC1, NXPE3, OPALIN, ORAI2, OSBPL1A, P2RY12, PACS2, PADI2, PAIP2B, PAQR8, PCDHA8, PCDHB4, PDE11A, PDE6B, PDIA2, PDK4, PEX5L, PFKFB2, PIEZO2, PIP4K2A, PKP4, PLA2G7, PLCL1, PLD1, PLEKHG3, PLEKHH1, PLLP, PLP1, PLPP2, PPP1R14A, PPP2CB, PRCD, PRIMA1, PRKCQ, PRR18, PRRG1, PSEN1, PTGDS, PTPRH, PXK, QDPR, RAB40B, RAPGEF3, RAPGEF5, RASGRP3, RASL11A, RBP7, RFFL, RGCC, RHBDL2, RHOU, RNF125, RNF13, RNF130, ROGDI, S100A1, S1PR5, SEC14L5, SEMA3B, SEMA4D, SEPTIN4, SEPTIN7, SEPTIN8, SGK2, SGK3, SH3GL3, SH3PXD2A, SH3TC2, SHISA2, SHROOM4, SHTN1, SIRT2, SLC12A2, SLC13A3, SLC20A2, SLC24A2, SLC26A9, SLC31A2, SLC35E1, SLC45A3, SLC48A1, SLC51A, SLC5A11, SLCO1A2, SLCO3A1, SND1, SPOCK3, SPTLC2, SRPRB, ST18, ST6GALNAC3, SUN2, SYNDIG1, SYNJ2, TAFA4, TAL1, TBC1D12, TCFL5, TESK2, TF, TKTL1, TLE4, TLL2, TMC7, TMCC2, TMCC3, TMEM125, TMEM126B, TMEM139, TMEM144, TMEM151A, TMEM178A, TMEM235, TMEM278, TMEM31, TMEM63A, TMTC2, TNS2, TP53INP2, TP53TG5, TPPP, TPRN, TRAK2, TRIM59, TRPM6, TRPV3, TSPAN15, TSPAN8, TTLL11, TTYH2, TUBB4A, TULP4, UGT8, ULK2, UNC5C, UPK3BL2, ZDHHC14, ZFP57, ZNF536, ZNF587B, ZNF665, ZNF808
